Paper: PMC12688553
Gene lists read by software from the paper's tables and supplementary files (Rummagene). Names were converted to human gene symbols, whatever the organism studied; row order is not kept.

Column: jtd-17-11-10589-supplementary.pdf-2-SULF1
Genes (16): LRRC32, PDGFRA, TIPARP, ZNF189, CYP1B1, JAK2, SLC15A3, BST2, ID1, HAVCR2, TYROBP, HCST, THBS1, IVNS1ABP, TIMP4, PHLDB2
